Gene lists read by software from the paper's tables and supplementary files (Rummagene). Names were converted to human gene symbols, whatever the organism studied; row order is not kept.

Genes (154): ACTA1, ACTC1, ACTN2, AK1, AK3, ALDOA, ANKRD1, ATP2A1, ATP2A2, ATP5F1A, ATP5IF1, ATP5PO, CA3, CASQ1, CASQ2, CCNI, CD36, CFL2, CHCHD10, CHCHD2, CKM, CKMT2, CMYA5, COX5B, COX6A2, COX6B1, COX6C, COX7B, COX7C, COX8A, COXFA4, CRYAB, CSRP3, CYC1, DES, DNAJB4, EEF1G, EID1, EIF4A2, ENO3, EYS, FABP3, FABP4, FHL1, FHL2, FLNC, FXYD1, GAPDH, GSN, HADHB, HBA1, HBA2, HBG2, HIGD2A, HJV, HSPB1, HSPB6, HSPB7, HSPB8, IGL, ITGA7, KLHL41, LDB3, LPL, LUM, MB, MGP, MT2A, MUSTN1, MYBPC1, MYBPC2, MYBPC3, MYH1, MYH2, MYH7, MYL1, MYL11, MYL12A, MYL2, MYL3, MYL7, MYL9, MYOM1, MYOM2, MYOT, MYOZ1, MYOZ2, NDUFA1, NDUFA13, NDUFA8, NDUFB10, NDUFS5, NEB, NEBL, NEXN, NIPSNAP2, NPPA, NPPB, NRAP, PDE4DIP, PDLIM3, PDLIM5, PFKM, PGAM2, PKIA, PKP2, PLN, PTGDS, PYGM, RGS5, RHOQ, RPL27, RPL31, RPL37A, RPL41, RPLP1, RPS18, RPS24, RTN4, S100A1, S100A13, SELENOW, SERF2, SGCG, SLMAP, SMPX, SORBS1, SORBS2, SPARCL1, STARD3, SYNPO2L, TMEM38A, TMOD4, TNNC1, TNNC2, TNNI1, TNNI2, TNNI3, TNNT1, TNNT2, TNNT3, TOMM7, TPM1, TPM2, TPM3, TRDN, TTN, UQCR11, UQCRC2, UQCRQ, XIRP2, YBX3, YWHAE, ZNF106
Column: pone.0156024.s005.xls-muscle_and_heart_related_gene-Symbol

Paper: PMC4882061 (part 3 of 3)
